Paper: PMC9403540
Gene lists read by software from the paper's tables and supplementary files (Rummagene). Names were converted to human gene symbols, whatever the organism studied; row order is not kept.

Column: Table_1.docx-1-Gene
Caption: The actual level of Se in the diet of each group is shown in **Supplementary Table 1**  Click here for additional data file
Genes (14): TJP1, TXNRD1, SELENOO, SELENOI, DIO2, GPX1, MSRB1, TXNRD2, DIO1, GPX2, SELENOS, SEPHS2, SELENOP, GPX3
